Paper: PMC12402842 (part 3 of 3)
Gene lists read by software from the paper's tables and supplementary files (Rummagene). Names were converted to human gene symbols, whatever the organism studied; row order is not kept.

Column: ANIE-64-e202510412-s005.xlsx-B3-gene_name
Genes (1045): PCNA, SUMO2, GOLGB1, HNRNPUL2, NEDD8, CYB561, TFG, UBE4A, CTNND1, CAVIN1, RPS14, GRIPAP1, COX6B1, TSLIG3B, RPL23A, STAT1, TIMM13, MAP4, DDB1, LASP1, PDIA6, AKAP12, WDR1, CYFIP1, ALB, GSTP1, PA2G4, DNAJA1, SLC35G2, HYOU1, RPS3, ACTR10, CMAS, TUFM, SAFB2, NAPA, RPS8, CSE1L, B4GAT1, HEBP1, CLGN, CAPZB, PSME2, TM9SF4, VDAC3, ACIN1, SNCB, UBA6, GOLGA2, VDAC1, USP9X, ETFDH, FAM114A1, GOLGA3, ZCCHC17, PSMD11, SEC61A1, RPSA, PEBP1, EPS15L1, VMP1, TSSC4, CCT7, NPM1, GFPT1, C4BPA, EFTUD2, SCAMP4, TMBIM1, TXNDC12, PTTG1IP, B2M, TALDO1, PCSK1N, TPM4, RPL37A, CAPN1, ANO10, PLAT, EIF4G1, RAB10, HNRNPAB, RPL18, MATR3, VAMP2, TP53BP1, EPRS1, VWA5A, DYNLL1, GAPVD1, SCAMP2, UBE2R2, F13B, RPS27A, ATP5MK, DBN1, NME3, DAD1, ADD1, COPS3, ARHGDIA, TSPAN13, GAPDH, MACF1, SCIN, NAA35, ALDH7A1, CCN2, ERP29, PGM2, YBX3, NCAM1, TESC, TUBA1A, SCRN1, PPP2R1A, PGAM1, PGK1, COX5B, TXN, NUMA1, VAMP8, RAB21, GDI1, ADRM1, RPL12, PPIB, ST13, ANP32A, IPO7, TPD52L2, BAX, GORASP2, NASP, PURA, TUBB4A, ATP6AP2, CDC37, SV2A, HINT1, KPNB1, S100B, CTSB, RPS20, EPB41L3, TMEM214, NUDC, COX4I1, PBXIP1, EIF3C, TMEM201, KRT6A, DAG1, TUBB6, COPB1, LTA4H, CNTN1, HNRNPH2, ERP44, STXBP1, PARK7, COPS7A, IDH1, ITGB1, NEFL, LGALS1, SIDT1, RPS19, TPI1, PDLIM5, ZDHHC2, FAM120A, SCAMP3, HSD17B12, ACTA1, TNPO1, RAB3C, VAT1, LMAN2, COX5A, GANAB, MYH11, TLN1, HNRNPU, KTN1, TECR, SRSF6, TGM2, ADM, CDS2, GLOD4, RPL11, LMNA, FERMT2, RAB3A, VIM, RBMX, GHDC, LTBP1, HNRNPK, HADHA, RPL7A, MFGE8, ATP1A3, ARF4, KNG1, PPP1R1B, ATP2C1, VKORC1, RPL5, BCAP31, MGST3, HMGB1, PPP6R3, ATP5F1B, TPM3, VDAC2, PEG10, ALDH9A1, SSR3, RDH11, SERINC1, SPOCK2, CTTN, LIMA1, RAB33B, GCN1, NUP205, ERGIC1, BPNT1, MT-ATP8, RAN, PPA2, CLCC1, TCN2, PYGM, SPCS2, EIF2S3, CD2BP2, RBP1, STX7, STOM, TBCD, PAFAH1B1, CD151, STK25, CD59, GNAI2, VAT1L, HSPA2, NDUFS8, VAMP3, XPO1, SPTAN1, LDHA, NDUFAB1, APEX1, HSPA1A, CD46, RTL1, VWA5B2, CCN1, POSTN, VSNL1, ATP1B1, GLS, PLP2, CAVIN2, CCT2, VCP, AHSG, PSMD12, CPT1A, USP14, ZFR, JUP, FDFT1, HRG, DLD, PPM1E, MAOB, DHRS7, TOMM70, SEC24C, SRSF1, CYC1, CHGA, RPL36A, EIF3M, ITPA, HNRNPA2B1, ELOC, PNP, RPL22, CAPRIN1, TKT, LANCL1, MYH10, SAE1, RCN3, PSAP, TJP1, CKAP4, HADHB, TOM1, GPHN, HOOK3, TCP1, CAMLG, EMD, RTN1, FLNB, USE1, SERPINA1, UBR1, CAMK1D, PLEC, GART, GHITM, TOLLIP, PPP1R12A, FDPS, DNAJC5, GNAI3, SUN1, GNAS, RPL19, ATP13A1, RANBP1, MYL1, RPL10A, SEC61B, C1QBP, MYL6, CYP11B1, CANX, EPB41L1, PRDX4, BASP1, ATL3, RPS23, SLC75A1, APOD, TNFRSF6B, IPO5, EEF1B2, ERGIC3, DEGS1, PPP2R5E, CYB5B, CTNNA1, COPS4, SLC25A6, DDX39B, NFU1, RPLP0, STIP1, ERH, MDH2, XPO7, TMEM63C, RETREG3, PHYHIPL, ALG10, RNASET2, RAB2A, BLVRB, SF3B2, HNRNPDL, FKBP3, FN1, ANXA3, RPL27, RPL13, GPI, VAPB, HSPA5, GTF2I, COPG2, RTN3, BLVRA, MECP2, ATIC, DPY19L1, EIF2S2, UBA1, SNRNP200, LDHAL6B, SF3A1, RAB35, TRA2B, PELP1, PNPLA6, SUCLG1, KRT13, AKR1B1, DDX17, ANKH, PCYOX1, SRRM1, RGN, APOA2, MAPT, DNAJC7, TM9SF3, RPS3A, PIGM, HSPA6, HSPB1, MYO5A, COPG1, YWHAQ, COX6A1, PDHB, DYNC1I2, DSG1, MAP1B, SYT1, RPN1, COL1A1, ATP5F1D, SCN2A, EPN1, GAL, PCSK2, MSMO1, ATP5ME, CENPV, SRD5A1, CS, HEBP2, ADSL, YWHAB, ITM2B, LRPPRC, CRMP1, CCT6A, CDSN, CYP11A1, TMED10, TPM1, SURF4, TARS1, PTGES3, ATP6V1B1, NUCB2, CAPNS1, MIA2, YBX1, PRDX2, YWHAG, TXNL1, CHMP4B, NCEH1, PPIA, TPPP3, HNRNPA1, ANO6, ATP6V1E1, RPL8, SRRM2, CCDC171, AFP, PPID, CADPS, FAM120B, EIF1AX, NCKAP1, DCTN2, UQCRFS1, SGPL1, EIF5A, VGF, HMOX2, RPS24, ETFA, SCAMP1, PRUNE2, MIA3, PDIA3, CYP21A2, SPTBN1, SNRPF, PDCD6IP, ACAT2, STX12, MYBBP1A, MFN2, PLIN3, RBBP4, MXRA7, GSTA1, TXNDC5, LRPAP1, H2AZ1, EIF3J, GSTM1, F5, PNMT, TMEM245, VAMP5, RPS6, ATP6V0A1, DHCR7, SEC31A, GALNT2, PDHA1, SYVN1, HDGF, COL1A2, PFN1, SRSF2, LDHB, PSMD4, RTN4, NKTR, PPP6C, EPS15, USO1, ACSL6, ARL6IP4, ZFYVE16, SERPIND1, YWHAZ, SERBP1, RPS27, ANXA6, STAT3, CBX1, RPL4, RAB3B, TUBB, ATP6V1G1, DHX9, RER1, ESYT2, CYB5A, LETM1, STRAP, HDAC1, TPP2, KDELR1, TMEM43, HACD3, RPLP1, PRAF2, EIF1, RUFY3, PSMD1, EEF1D, SDF4, PYGL, ENO2, USP5, SCARB2, GSTM4, SRP68, RPS15A, WARS1, DIRAS3, APOA1, DPP3, TSNARE1, ALDH2, EIF6, SLC44A1, DGAT1, ERP27, HSPA1B, DGKK, YWHAE, PRPF8, PAM, COPA, WDR7, TXNDC17, GBF1, NACA, TGM1, ACTN1, PCBP1, LSM2, TNPO2, CYP17A1, PTBP1, RPL9, FHL1, MCFD2, TRIP11, PPP1R9B, RPL6, TNPO3, AHCYL2, PIP4P2, NIBAN1, OSBPL8, BAG3, GPS1, LONP1, KIFAP3, ANP32B, CHMP4A, TMX1, DPYSL3, HSPE1, SARS1, SLC25A4, HGS, ENDOD1, SCARB1, TMEM106B, PSMD2, NUCB1, MPI, UQCRH, ASL, MYL12B, APOL1, PPM1A, MARCKS, SETD7, PACSIN2, H2AC18, ZNRD2, SEPTIN7, PRKCSH, PRPS1, ALYREF, HNRNPL, ZRANB2, NENF, DYNC1H1, HEXIM1, GLRX3, HNRNPF, MARCKSL1, API5, PPME1, MYO6, YIPF5, PLAA, CAP1, SET, RBP4, SEC62, SKIC3, MIF, PRKCA, HSPD1, RPL32, AHCY, CHGB, SUCLG2, DSP, PRDX1, FASN, PREP, MMS19, PSMC3, DBNL, PNN, APOE, RPL36, EIF5B, ENO1, RACK1, AKR1A1, TSPAN7, APOC4, LAMP2, RNH1, PYGB, CNP, CLINT1, APP, AAMDC, RAB15, ASAH1, ADH5, DCTN1, HSPA1L, PLVAP, GDI2, USP24, CLU, PGRMC2, IDH3G, DKK3, EIF4H, AMPH, OAT, RARS1, EMILIN1, FTH1, GATD3, VTN, RAB3D, ARMC10, DNAJC13, P4HB, PDXK, SEPTIN9, NPDC1, EEF1G, RAB6B, SLC23A2, BRI3BP, FLNA, ATP6V0D1, CD81, HACL2, PAICS, GCSH, EZR, SEC13, KLC4, KRT76, MLEC, SQSTM1, CYB5R3, CFL1, LY75, STAM, NUCKS1, ANXA1, FKBP4, ACTN4, APPL1, MTPN, LMAN1, RPL23, TGFBI, SNU13, SDHA, GADD45GIP1, HNRNPH3, PRKAR2B, PENK, CERS2, SLC25A3, TH, ERMP1, HSP90AA1, ALDH3A2, CAPZA1, INPP5E, MAPRE1, CLTC, TOM1L2, RPLP2, TBL2, RPL10L, SCG2, NDUFS1, MDH1, UNC45A, HNRNPC, ATP5PD, MYH9, SELENOF, DBH, EEF2, EIF3I, ESYT1, ATP5F1A, PGM1, TTLL12, CCT3, ATP7A, FIP1L1, RPTOR, ACADVL, THRAP3, RHOG, ATP5PO, DDAH1, HSD11B2, ACTB, EIF4E, DYNC1LI2, SNCA, CCT8, ECHS1, PGRMC1, PPT1, CDH1, TPT1, PTPA, SERPINB6, CAST, SNRPD3, TAGLN3, QSOX1, HUWE1, AP2B1, UBA2, PSME1, PML, PSMB1, RPL17, SAMM50, HBB, BET1, LCP1, NME2, PSMD5, SFPQ, HSPA8, PTMA, HSPA9, TAGLN2, INA, CNBP, PPP1R2, PAFAH1B3, NUP155, OS9, ATP6V1H, PSMA5, RPL18A, DPYSL2, TMCC3, DNAJC12, PPM1B, LEMD2, RAB3GAP2, VAMP1, TMED2, PFKP, HM13, LMNB1, SEC22B, UCHL3, PFN2, PKM, EIF3L, TUBB3, VCL, ALDOA, DBI, RPS25, MANBA, ATL1, TRAP1, NSFL1C, GNB1, HSP90B1, ASPH, RPL15, EEF1A1, HIBADH, COPZ1, TUBB2A, DDX3Y, LSS, PRDX5, IARS1, KPNA6, GPD1L, STX1B, PGD, GNG2, IQGAP1, UCHL1, HNRNPD, LMF2, PSMD3, PIGS, AHNAK, ATP1A2, LRRFIP1, TUBB4B, SLC25A10, EEF1A2, FKBP1A, FAU, SNX1, YTHDF3, TTR, HSDL2, PITRM1, PSMB5, PSMA7, TBC1D17, MAP1A, ATP1A1, RPS10, APOB, QDPR, EWSR1, PRDX3, PTPRN2, SEC61A2, CAND1, DDC, SH3BGR, A2M, APOC3, LZTFL1, GNB2, ZDHHC13, ACLY, RCN2, HSPH1, EPHX1, LMNB2, SAFB, VAMP4, CRAT, SYNCRIP, CNOT12, SERPINH1, H1-0, RPS13, NSF, SEL1L, SYT5, SKP1, ESD, ZMPSTE24, FKBP5, CD63, IGF2R, PDIA4, RCN1, ARL6IP5, AKR7A2, CACNA2D1, MEA1, SF3B1, HSP90AB1, CHD4, PPA1, CLCN3, VPS35, MARS1, TMX4, EEA1, CCDC47, HNRNPH1, DARS1, MTX1, NAE1, RBM14, ATP8A1, MANF, CNPY2, RRBP1, VPS35L, KHSRP, CKB, ACSS3, ANXA2, NDUFS6, RHOA, ACTR2, CCAR2, CAMK2B, CNPY4, CPE, PRKAR2A, NUCLEOLIN, ECPAS, NDUFB8, CAPN2, SCG5, MAT2A, CCDC9, GSTM3, ATP2A2, RAB14, RPN2, ECI2, CISD2, SLC44A2, GJA1, MRPS34, NTAQ1, SEC23A, ACAA2, OGDH, ENO3, PSMD13, NAP1L4, TAPT1, FBLN1, RMDN1, CLASP2, PITPNB, CNN3, SCG3, HSPA4, PFDN4, GBE1, H1-3, AAK1, SELENBP1, ILF3, PPIL1, CD58, SSR4, GLG1, GOT2, KPNA1, FDX1, NPEPPS, RPS4Y1, RBM8A, UQCRC1, KIF5B, CLIC4, ATP2B1, FBXO2, RELCH, HNRNPM, PIP4P1, POLR2D, CCT4, POR, STX1A, PCSK1, CLPP, GNAO1, ACAT1, CSRP1, GPD2, FUBP1, PALM2AKAP2, EIF4G3, GBA1, RPS5, MAPK1, CTSL, KRT4, SRI, TMPO, NARS1, ALDOC, TM9SF2, PRNP, TMOD3, PTPRN, REEP5, CALR, CALU

Column: ANIE-64-e202510412-s005.xlsx-B4-gene_name
Genes (1520): EPB41L1, BET1, YWHAE, YTHDF3, CDH2, SLC18A2, PRUNE1, PIP4P1, CSE1L, NPM1, VDAC2, ILF3, DDAH1, TXNDC17, FHL1, SCN2A, ACSL4, PDS5A, STXBP1, MBOAT7, CARS1, SLC41A3, FAM169A, MECP2, KGD4, ARHGAP1, PGK1, QSOX1, ACTR3, ACBD5, KRT6A, VDAC3, ST13, TNPO2, FKBP3, USP46, FECH, RBP4, CALR, EIF3I, PRDX1, STT3A, IPO5, INPP5B, ARL6IP5, DBNL, LAMP1, LAMTOR5, RPS24, WAC, SEPHS1, COPS7A, DPYSL2, MIA2, SURF4, ATP5ME, ATP2C1, MYL1, NAPA, TPP1, CLIP1, INA, WARS1, RBFOX2, CYB5A, LCP1, HNRNPM, CEP89, PITPNB, SARNP, EIF2A, PTPRN2, HSPH1, PFAS, FBLN1, MPI, LRRFIP1, PCSK1N, DNAJC5, ACADSB, ARMC10, ETFDH, COL1A1, SEC61A1, GPAA1, RPS27A, SF3B2, TNFRSF6B, CYP20A1, UBE2L3, HDLBP, UQCRC2, TFAM, HMGCS1, SRSF2, RRP12, MRPS7, PI4K2A, HTT, MTCH1, RPL36, PCBP2, PDXDC1, PRDX3, COPG1, ZW10, SLC38A11, CAPRIN1, SRSF5, NPTX1, GSTM2, TSPAN6, PRPF6, STAT3, RPS2, MPDU1, ERH, PPA1, NCAM1, DENR, CDC42, SFT2D3, HNRNPA1, HEXIM1, PLP1, APOA2, RPL18, MIA3, ITGA1, MSMO1, HYOU1, ERMP1, PTMA, API5, CTTN, RPL3, RANBP2, VAPA, NES, TMEM254, CFB, PARK7, PTGES2, MYBBP1A, ATP1A3, SLC3A2, SCARB1, TMEM33, CADPS, ATP5F1C, F13B, TUBB6, TMTC3, ARL6IP1, MAPK3, MESD, ASNS, PRKACA, HSPA8, EIF3C, DDX5, CMAS, HP1BP3, TMEM109, HIC1, PHPT1, MAP2K1, RPS14, AMPH, SLC8A2, CAST, NIPA1, MSRA, PEX19, ACAA2, NAE1, C4A, CAVIN2, CLTB, PAPSS2, GCLC, ACAT1, MON2, AAK1, UBE2N, TMX4, QDPR, RBM3, SSBP1, SLC44A1, PSMD4, MATR3, RFX5, LASP1, LGMN, TJP1, SH3GLB2, HUWE1, TCAF1, TLN1, CRMP1, GORASP2, SAMM50, YWHAH, VCL, ALDOA, PHB1, ENDOD1, TMEM245, ATIC, USP7, ACLY, SF3A3, MDH1, CANX, SLC7A14, ACTBL2, CAMLG, PRAF2, FLNA, SELENOF, TPT1, GSTP1, MYCBP2, SMARCC2, LDHB, SEC61G, ADPRS, FDXR, COG2, DAD1, ARHGDIA, HTRA1, ELP2, PEX11B, NHERF1, KTN1, STX1A, CD81, LY75, CYCS, PRKCSH, PPM1A, XPO7, PAK2, ACBD3, MFAP1, TGFBI, ADSL, TXNDC12, ILK, CRTC3, CYC1, RPL30, MPZ, DNAJC7, MAPK1, APP, YIPF5, SEC23A, STIP1, ALCAM, RETSAT, CAP1, SEC62, PRPF8, TUFM, IARS1, SNCB, COX6A1, EIF3D, LMF2, SQSTM1, FKBP5, RPL5, TXN2, GDAP1L1, CCAR2, BIRC6, SGIP1, RPL35, IPO7, EIF5, FBXO22, NSDHL, NDUFV2, CST3, QARS1, RPS17, STRAP, SRP72, SKIC3, PSAP, PABPC1, RAB5A, IQGAP1, B4GAT1, AGPAT3, PCSK1, CHGB, MGST3, TIMP1, TUBB4A, APOO, SDHC, LMAN2, SEPTIN7, CYB561, RETREG2, CD9, SAE1, B2M, MT-ATP6, SIGMAR1, GRHPR, GSPT1, CSN1S1, RCN2, EPB41L3, ELAVL1, SUN2, RNF113A, ZDHHC20, C4BPA, LDHA, GLIPR2, TP53BP1, TM9SF2, FLOT2, PDXP, ASAH1, SEC31A, TMED8, ARSA, NUCB2, REEP1, MANBA, SYP, CCT4, GAL, MYL12B, RAB10, CTSD, GRPEL1, TRIM59, SSR4, CST6, RANBP6, ATL1, MAP6, DST, CKAP4, HNRNPC, TUBB3, CSRP2, ATP8A1, RPLP0, NOC2L, PNMT, CLINT1, AARS1, DYNC1LI2, EEF1B2, PTDSS1, ATP5PO, TMBIM6, CD44, SRD5A1, RAD23B, H1-0, FUBP1, ATP6V1D, CRELD1, WDR77, FERMT2, PPP2R1A, ACTR2, COPS3, TPM4, TNPO3, RBBP7, DLST, AGO1, PNP, NUCKS1, SF3B4, DBH, SH3BGRL3, TGOLN2, RPLP2, SH3GLB1, RAB3C, TTLL12, ANXA6, ALDH1A1, SCRN1, NUCLEOLIN, SCAMP3, GSTA1, RPL27A, LMNA, DSP, NDUFS8, RPS10, CAPN2, UCHL3, SDF4, ROGDI, DDC, BPNT1, ACTB, DES, RPL23, ERGIC3, TUBA1A, RAN, RAB21, STAT1, HAL, NASP, COX6B1, RPSA, TMX1, NCSTN, CTNNA1, RPS3, RAB18, CDH1, MTCH2, PPIB, CYB5R3, YWHAZ, XPO1, RPS4X, ERP44, CMBL, NDUFB8, SNRPF, RPL11, ALDH7A1, DDX1, RPL28, HSD17B4, IARS2, RELL1, CHMP6, G6PD, LMAN1, H1-3, PPP2R5E, MDH2, RMDN1, KATNAL2, OGFR, LGALS3, G3BP2, APEX1, HNRNPR, CBX1, NDUFB9, ATP6V1A, SET, HNRNPAB, RER1, TUBB4B, STK26, C1QBP, IPO4, ITM2B, SUN1, SLC6A2, PPP1R2, CACNA1A, MYH9, ATP5F1A, GDI1, HNRNPUL2, EIF2B4, TALDO1, ARPC5L, ENO2, TOLLIP, PFN2, RPL19, NCEH1, ADD2, TAF15, HEBP1, HNRNPF, ALDH9A1, BANF1, RCN3, ASL, PPP1CC, ANO6, DDB1, SV2A, WASHC1, TSPAN13, MRPS18B, MTDH, GET3, HSD17B10, TUBB, OSBP, ATP2B1, FAM120A, HSPA9, TMEM87B, CAMK2D, PCBD1, EPRS1, HMGCL, PITPNA, AP1B1, SPCS2, ATP6V1H, SPAG9, SCAMP4, SCIN, DYNLL1, PPP6R1, ATP5PD, CDC37, CDSN, SEPTIN2, CAPZB, RPS6KA3, VIM, RPL32, PPM1E, MADD, DFFA, HRG, AK1, DYNC1I1, VDAC1, KIDINS220, TUBA4A, MPZL1, LAMP2, PTMS, VAMP1, TPM3, SEC22B, CD46, TOMM70, HEBP2, DCTN2, PGM1, ACTR1A, TRIP11, CHCHD3, ALG11, HNRNPDL, PICALM, RHOA, YARS1, GOLGA3, RPL8, MACROH2A2, CLIC4, SFXN1, PEG10, ARF1, SCG3, EIF5A, GCSH, ALG6, PFKL, BASP1, PRKAR2B, ABHD16A, HOOK3, MAP2, YWHAB, RPS15A, ARF4, MAPK8IP3, EEF1G, LETMD1, CUL1, PNN, NUTF2, EHD1, PRKCA, LCLAT1, GOLGA2, SRRT, FGA, MT-ATP8, EPB41L2, VAT1, ARFGAP1, ALG10B, VPS37A, SUGT1, HINT1, PELP1, ATP5F1D, STXBP5L, PSMD1, CNPY2, IMMT, COX5B, PPP3CA, MOV10, TPM2, TSSC4, SRSF3, TFRC, EPHX1, ATRX, TMEM63C, SYNCRIP, PLAT, CD59, ARMC6, EEF1D, CCDC171, DNAAF5, KHDRBS3, SLC25A3, AGPAT1, MYO18A, NPEPPS, DARS1, APOE, MT-CO3, CCT5, RPS5, HAGH, RPL12, NCDN, STAM, LANCL1, ZC3HAV1, PSMD12, RAB3A, HSP90AB1, NAP1L1, ZDHHC2, CCT8, ALG3, PRKAR2A, RNH1, PFN1, EAPP, DYNC1I2, PRDX4, ATP5PF, VTN, TOM1, PSMB6, ENSA, ANXA7, CLASP2, STX6, AK2, MAP1B, HSDL2, WDR1, DKC1, SUOX, TJP2, CNIH4, KPNA6, NEFL, OXSR1, PCCA, GNAO1, CACNA2D1, EZR, ACTN1, SNCA, SYT5, RPL36A, HINT2, TMEM119, TMED7, UBXN4, FDX1, ELOC, MAOB, RPH3AL, ITIH2, EIF3E, TM9SF3, AP2A2, SERPING1, CNIH1, GRAMD4, BCAP31, SERPINH1, EEF2, KIF5B, PSMA1, PAM, FIS1, SYAP1, VAMP3, CRACD, CARTPT, AIP, FXYD6, GANAB, GPX4, SERBP1, FDPS, MX1, FAM162A, WTAP, NDUFA5, ATG3, ALDH3A2, TBCB, GOLM2, HSP90B1, LMNB2, RUVBL1, CNTFR, UBE4A, RDX, LTBP1, RARS1, CD63, EMD, SSR1, PML, TOM1L2, LRRC47, CCT7, PTGES3, ANXA3, RTN3, CYRIA, PLP2, SLC44A2, RPL31, RAB7A, TMEM106B, FKBP4, ATP1A1, ATXN10, GPD1L, GOT2, EPS15, GPX1, ACSL6, PTBP1, RPS18, FAM114A1, PFKM, DYNLT3, ACTA1, H2AZ1, LTV1, RAB14, MYO5A, PPP6C, TRAP1, APOB, CKB, CEND1, HIBCH, HNRNPA0, CHGA, HNRNPUL1, CYP21A2, GHITM, RAB5B, VPS28, ECI2, MYO1C, GJA1, SPOCK2, RHOG, HNRNPH1, EIF2S1, FLNC, PYM1, GOLGB1, ZRANB2, GSPT2, PCBP1, HNRNPL, PSMC2, SERPINA1, BNIP2, GART, ZMPSTE24, TXNL1, P2RY12, TSLIG3B, CDS2, RAB3GAP2, ESD, ACOT13, OGDH, CTSL, SNX1, CNP, TAGLN3, NDUFA8, MLEC, PPM1B, DLD, CAPZA2, UBA6, HNRNPU, TBC1D4, SRRM2, SDHB, EIF3J, TBL2, LTA4H, NEFM, RAB15, PKP1, SKP1, SEC16A, DNAJA1, SERPINB6, HSPA1L, RAP1B, RNASET2, KLC2, DEK, ETFA, TPPP3, ARFGEF3, HSPA4, AAMP, PCSK2, HPRT1, NSFL1C, UBE2D2, APOD, PDIA3, ACSS2, OAT, P4HB, PHIP, SERPINF1, PYGB, RAB33B, KLC1, NEFH, PSMC4, CPNE1, CDC37L1, MARCHF5, PRDX2, PKM, PA2G4, KHDRBS1, LAMTOR2, DDX31, PRCC, RTRAF, JUP, INPP5E, MGST2, PALM2AKAP2, ZNF428, ENO3, PEF1, LETM1, GCN1, NOL3, POSTN, RPS29, ITGB1, RPS13, ANKMY2, DYNC1H1, MYH10, TOR1AIP1, RTL1, CCT6A, KNG1, CADM1, FKBP14, PBXIP1, VWA5A, CPT2, GNB1, PSMA6, TATDN1, SRRM1, CYP11B1, RETREG3, CYP11A1, CYP17A1, COPE, KRT4, HSPB1, NAPB, ABI2, TRIM25, HMGB1, RANGAP1, ADH5, SNAP23, ATG2B, NPDC1, EIF4A1, NOP56, DMTN, UBA2, GATD3, GLS, EIF4B, LRPAP1, CTSB, RPL15, ADD1, HSPA2, RPS19, SLC29A1, PPIA, UBR7, LSAMP, HSPA6, CLTA, LAP3, DPYSL3, EIF1AX, GNAS, DDX39B, VAMP2, HSPA1A, CHMP4A, RPS8, ATP5MF, HACD3, HEATR1, PRDX6, SPON1, APOC3, GRIPAP1, CYB5B, IDH3A, FKBP8, PTPRN, NNT, RTN1, DIRAS3, GFPT1, GADD45GIP1, PPP1R9A, PGRMC2, RRBP1, SUCLG2, PLEC, SLC1A5, GBF1, PRNP, PGLS, KIF5C, HSP90AA1, NDUFS1, RCN1, TPD52L2, GOLGA4, UBA1, NUMA1, SIRT5, UNC45A, KIFAP3, PSME1, SRSF9, SUCLA2, FDFT1, NHLRC2, ATP2B4, RPL17, APPL1, KLC4, SCAMP1, DNAJC10, PPME1, DYNC1LI1, PRUNE2, ARPC3, SDHA, SELENBP1, GNAI2, YBX1, CERS2, MAT2A, RPL14, USP5, MTPN, RAB5C, ABCB1, SND1, VCP, MSN, SEC23IP, TMBIM1, PRPS1, VGF, CDC50A, COPB2, USO1, PTTG1IP, RAB6B, RAC1, PRPSAP1, RACK1, RPL23A, PLTP, SOD1, SPTBN1, SPTAN1, HSPE1, TMED10, SERPINB13, NOP58, FH, GNG2, SCAMP2, KANK4, PLVAP, SRPRB, RSF1, DCN, DNAJC12, COPS4, RPL22, PDHA1, USP9X, EFTUD2, PDCD6IP, DHCR7, IQSEC1, AKR7A2, SNU13, ATP6V1B2, STIM1, ASPH, TMF1, PTPN23, GPI, LIMA1, TBC1D8B, ANXA2, ATP2A2, LGALS1, HNRNPA2B1, RBM10, VAMP8, NPY, STX7, SUMO2, SYT1, ERO1A, PHGDH, CLTC, RPLP1, CRAT, PSME2, MAP1A, SH3BGR, PTGDS, ANXA11, CNBP, PSMC1, GC, SELENOM, HSD11B2, SAFB2, AKR1B1, DPM3, PSMD5, GSDMA, TBCD, KRT76, PSMA2, HSPD1, RPL13A, PDIA4, PFDN5, DBI, HSPA5, PPID, RPN1, SMPD4, FLOT1, SQOR, ARG1, HNRNPA3, ISY1, CAPN1, GMPR2, GDI2, TMEM214, DPY19L3, ECHS1, IGF2R, HADHA, TMEM87A, SLC25A4, TRMT112, APOA1, DBN1, BLVRB, DHX9, DDAH2, YIF1A, OTUB1, RPL7A, PSMD2, APRT, SARS1, FKBP1A, NARS1, FTH1, ETFB, TFG, LMNB1, KHSRP, RPL38, GALNT2, SRI, CBX5, COPB1, TCOF1, LANCL2, CNRIP1, S100A10, ARMCX3, MAPT, GLG1, ILF2, RPL4, CNPY4, PCYOX1, STXBP3, CCT3, RBBP4, DSTN, DPY19L1, DCPS, TPRKB, ATP7A, FKBP7, HM13, UBTF, TH, PSMD13, NDRG3, MYL6, EIF6, HOMER3, CCN2, GSTM3, COPZ1, PLEKHA5, CAND1, NDUFV3, ME1, PDIA6, EPDR1, PRPSAP2, NDRG2, ACO1, PPIL4, HDGFL2, BAX, TGM1, SYVN1, TMEM201, RANBP1, WDR7, SGPL1, AGL, EEA1, ALDH2, PPP1R1B, RPS21, PGM2, FLNB, SULT1A1, SF3A1, SLK, AHSG, MYO6, RPL26, PDLIM5, PYGL, DNAJA2, CDC42EP4, FETUB, TAGLN2, TXN, SEC13, AHCYL2, ATP6AP2, FKBP2, SCCPDH, PCCB, TRIM28, SCG5, RPL39, ANXA1, RPS25, GALNT16, TGM2, PGAM1, LGALS3BP, SCG2, VWA5B2, TOR1AIP2, PGAP1, PHAX, CD151, ARPC2, KRT15, MMS19, TCP1, TMTC1, GAPDH, GLOD4, STX12, IDH1, NDC1, PGM2L1, C3, USP11, DCLK1, F5, CAPZA1, ALB, CAPNS1, CS, GMFB, TSPO, VKORC1, ABHD17B, ENO1, M6PR, ARPC4, TSPAN7, CD276, CHMP4B, KDELR1, NENF, AFP, AKR1A1, PEA15, NCALD, RDH11, GLTP, PSMD11, BOD1L1, LRPPRC, PAIP1, ATP6V0D2, RABEP2, CAT, TPP2, EEF1A1, ANP32A, AHCY, RPL9, ATP6V0A1, SEPTIN9, MIF, PCMT1, GPS1, ANKFY1, SOD2, EPS15L1, OPA1, SLC35E1, PGD, COX4I1, ACTN4, EIF4G3, FAF2, MCFD2, TUBB2A, AP2B1, BCKDHA, RPS3A, MACF1, S100B, RAP1GDS1, TIMP3, FBXO2, TXNDC5, PMPCB, COL1A2, UQCRC1, ADM, TPI1, YWHAQ, ATOX1, GAPVD1, TKFC, CALD1, CLCC1, AFTPH, SLAMF9, HNRNPD, OSTC, ERGIC1, ABCF1, DCTN1, NUDC, NAP1L4, PCDH1, TUBA8, ERP29, DSG1, ACIN1, SAFB, EEF1A2, PAFAH1B3, PRXL2B, GTF2I, RPS12, ATP6V0D1, FOCAD, SFPQ, LONP1, RGS10, FAM162B, NDUFAB1, ANXA4, EIF3B, ESYT2, PRKRA, PPP6R3, PSIP1, CADM3, EPM2AIP1, SLC75A1, LRRC59, PPA2, CSRP1, EIF4G2, ATP5MK, RPS16, EHD4, NPC1, SLC2A13, PPP5C, RPL7, ATL3, AHNAK, CZIB, NIBAN1, VAMP4, ATP5F1B, COX5A, CCDC47, SCARB2, TPMT, TKT, FABP6, CCT2, RANBP3, RAB2B, RTN4, ORM1, RPL10A, MARS1, TPM1, NME2, LAMTOR1, ATP5PB, CYP51A1, MARCKS, ATP5IF1, STOML2, NSF, YIPF3, NME3, RUFY3, ZFPL1, TM9SF4, OPA3, DNAJC13, PAFAH1B1, TNPO1, HSPA1B, RPS26, A2M, ECPAS, ZC3H7A, HMOX2, H3-5, BAG5, HNRNPK, SIRT2, DKK3, PSMD7, LPGAT1, PAICS, HIBADH, RPS7, NUCB1, RPL13, STOM, RABEP1, PSMC6, NDUFV1, PENK, TWSG1, KPNA2, CNN3, PTGR2, H2AC20, PTPA, DDX17, ATP5MG, RPL27, EIF4G1, PEBP1, AGT, ALDOC, REEP5, CSTB, VAPB, SF3B1, CTNNB1, SUCLG1, ENTPD3, CNOT12, KPNB1, SF3B5, CNOT9, FASN, CTNNA2, SF3B3, SEC24C, SSB, VPS26A, MARCKSL1, STX1B, RPS20, VSNL1, UQCRH, COXFA4, CFL1, RPL10, OLA1, RPL6, CKAP5, EIF1, RNF121, GLRX3, SLC18A1, TMEM43, G3BP1, RGN, GMPPA, TECR, UCHL1, ZCCHC8, ARL6IP4, CPT1A, PFKP, PABPC4, SART1, SERPINI1, HNRNPH3, ATP1B1, HSD17B12, SCFD2, FIP1L1, SLC16A1, CNOT1, DNM1L, EMILIN1, APLP2, CLUH, MACROH2A1, RAB3D, HK1, AKAP12, EIF3G, PGRMC1, CRK, NCBP1, CLU, COPA, ZNF326, NPEPL1, CRELD2, AIFM1, NADSYN1, CPE, ACOT7, CIAPIN1, PPP1R9B, ABAT, VAT1L, RBM8A, EIF4A3, XKR7, HADHB, DAG1, PSMC3, CALU, LZTFL1, HDGF, TMX3, APOM, PDHB, METTL3, PLAA, VPS35, MAP4, EWSR1, NACA, YWHAG
